Paper: PMC7616986 (part 5 of 6)
Gene lists read by software from the paper's tables and supplementary files (Rummagene). Names were converted to human gene symbols, whatever the organism studied; row order is not kept.

Column: EMS181817-supplement-Supplemenatry_tables.pdf-463-CTC_537E7_2
Genes (22): ACOT2 AKR1B1 ALKBH1 APH1A C1orf216 DRC9 FITM2 GPR180 GRM1 KAT5 MTHFSD OLR1 PARG POLL PSAT1 RAB8A RFESD RGS13 SF3B1 SLC25A51 TMEM255B ZNF689

Column: EMS181817-supplement-Supplemenatry_tables.pdf-464-GNAS_AS1
Genes (24): ACOX2 ARHGAP22 ASB13 CD3G CMTM7 COA8 CRYL1 CXXC1 FNDC10 HYLS1 IGFBPL1 IL20RA LY6G6D NOL9 PIK3R1 POFUT1 PRRT1 RAB2A SLC6A16 TAF1D TAF6L TRDMT1 ZCCHC9 ZDHHC24

Column: EMS181817-supplement-Supplemenatry_tables.pdf-465-AKAP1
Genes (22): ACADS ACOT13 AKR1E2 CLRN3 COMMD1 DELE1 FAM241B MNX1 NANP NOL6 PARN PMFBP1 PROSER1 PSMB10 RLBP1 SCYL3 TAB1 TFR2 TUBGCP5 ZC2HC1C ZFP37 ZFP64

Column: EMS181817-supplement-Supplemenatry_tables.pdf-466-FBXL15
Genes (29): APOA2 ARMC9 ART3 CAMLG CAPS2 CFAP410 COMMD6 CPT2 CTSV DGKG EOLA1 ERMARD FAM3B FOXJ1 FPGS GALK2 KIN L3HYPDH LPCAT3 MFAP2 MT1X MTHFD2 NPL RAD9B SIRT5 ST6GAL1 TCP10L ZNF24 ZNF675

Column: EMS181817-supplement-Supplemenatry_tables.pdf-467-STARD4_AS1
Genes (24): ALKBH6 ANKRD16 ARIH2 C2CD5 CC2D2B CDKAL1 CEP15 CLPTM1 DBR1 DHCR7 DHX34 EPB41L2 FANCC FTL HEMK1 NBEAL1 PTGR2 RABL6 RAMP2 SIRAL1 SRPK2 SRPX THAP12 ZP3

Column: EMS181817-supplement-Supplemenatry_tables.pdf-468-ZCCHC4
Genes (27): ABRAXAS1 APOH ASTN2 CANX CCAR2 CCDC127 CD3E CUL2 CXCL12 CYP2J2 DLL1 DNAH11 EGFL6 ELAVL2 FAM117B FIBCD1 HIF1AN ITPRIPL1 NCKAP1L NEK1 RBM26 RBP4 RXFP4 SMARCD1 TTI2 VSTM2B ZNF81

Column: EMS181817-supplement-Supplemenatry_tables.pdf-469-PDGFRA
Genes (27): AHI1 ALKBH3 ATRX BRD3OS CCDC14 CCDC15 CPA6 EPN3 FBXW2 GPC3 HEMK2 MSANTD4 NOTCH1 PDE3A PKM PLCB4 RANBP3 RBM22 RGS10 SLC13A3 STX18 TDO2 TET1 TMEM107 TRNAU1AP USP7 ZNF830

Column: EMS181817-supplement-Supplemenatry_tables.pdf-470-SPIDR
Genes (25): ARB2A C20orf204 CNDP2 COX10 ECM2 FGD1 GPR155 GTF2E2 HSD17B11 KHDC1 KLHL8 LNP1 MIP MORN1 NUAK2 PCGF1 PYM1 RBM4B SHLD2 SPATA17 TERF2IP TOE1 TTPA ZNF90 ZSCAN21

Column: EMS181817-supplement-Supplemenatry_tables.pdf-471-IGSF23
Genes (23): ADCK2 ANGPTL2 CAMKK1 CIRBP HOXB4 ISCA2 MISO1 NAA40 PRAME RASL10B RNF212 SEC14L4 SLC30A9 SLC4A1AP TCTN2 TMEM71 TRAF5 TUSC2 WIF1 WT1 ZBED8L ZNF227 ZNF512B

Column: EMS181817-supplement-Supplemenatry_tables.pdf-472-CLDN15
Genes (28): ARHGEF19 ATP6AP2 BAP1 BTG3 DDX28 DIXDC1 FASN FSD1L GIN1 INSM1 LANCL2 LXN NCLN ORM1 OXLD1 PACRGL PLCB1 PRCP RNF43 SELENOO SOX14 SPIN3 THAP1 TTC21B TUBA3E ZC3H14 ZNF138 ZNF286A

Column: EMS181817-supplement-Supplemenatry_tables.pdf-473-SEC61B
Genes (23): AACS ACLY ACTR8 ASIC1 CCDC77 CDK5RAP3 CMTM6 CSNK2A1 EXOSC10 FAM184A GTF2H1 MIEN1 MSRB2 NADK2 OBI1 PLN RNF135 SELENOI TEX9 TMEM201 TRRAP TTC3 UBE2Q2

Column: EMS181817-supplement-Supplemenatry_tables.pdf-474-C2orf43
Genes (25): AMD1 AMT CRBN CWC22 CYB5R5 DSTN GCG LTK LYSET NAP1L5 NUDT7 PARD6A PGM5 POLR3C PRIMPOL RAB3A RBKS SEPTIN6 SMAD9 SOWAHA SRI TBCC WDR5B ZNF195 ZNF692

Column: EMS181817-supplement-Supplemenatry_tables.pdf-475-FCHO1
Genes (27): AARS2 AASDH ADPRS ARHGEF38 BDP1 CCDC22 CCDC32 CENPL CEP192 CFAP276 COMMD2 DCLRE1A GNAZ HILPDA L3MBTL2 LTO1 MBNL3 NODAL NSFL1C OXSM RTKN2 SAMD1 SMIM15 SOBP SYBU ZNF576 ZNF816

Column: EMS181817-supplement-Supplemenatry_tables.pdf-476-OPA1
Genes (27): ACVR1C AKAP4 ANTKMT B3GAT3 BEX3 CBY2 CIMIP2B CNBD2 DDX23 DERL3 DNAAF11 EGR4 FAM110D FECH LMAN2 MTR PCP4 PFKL PKLR POLR1H RECQL SLX4IP SUDS3 TMED3 TMSB15A TRIM37 USP46

Column: EMS181817-supplement-Supplemenatry_tables.pdf-477-PSPH
Genes (24): CA11 CKAP4 COG4 CRIPT CYFIP2 CYP4X1 DCP1B FAM171A1 FBXL6 GTF2H2 LCN15 MEIOB NES NID1 NREP PLCL1 REEP5 TARBP1 TTC5 YBX3 YRDC YTHDF2 ZNF485 ZNF550

Column: EMS181817-supplement-Supplemenatry_tables.pdf-478-SLC39A2
Genes (27): ASB4 CASP2 CD44 CD99 CEP57L1 CLPSL2 CTPS2 DAPL1 DNMT3B FBP1 FKBP7 GGA2 GPATCH2 HAUS4 HSCB JMJD4 MCOLN2 PET100 PEX10 PRKCSH RANGAP1 RHBG RUSC1 SELENOT SNX6 ST3GAL3 ZNF76

Column: EMS181817-supplement-Supplemenatry_tables.pdf-479-PPP1R8
Genes (28): AFMID AIG1 ATPSCKMT CASP3 CD200 CSTPP1 DNAH2 FXR1 GALNT11 HMGXB4 IGF2BP1 MAP3K4 MAP7D3 MTF2 OMA1 PAXIP1 PFDN1 RAD51B RBM19 SAMD13 SMIM11 SOX1 SPIN2B THOP1 TOP2B UFSP2 WDR35 ZNF2

Column: EMS181817-supplement-Supplemenatry_tables.pdf-480-RP1_8B1_4
Genes (23): B4GAT1 BDH2 CCDC57 CEP131 CES1 CLUH CYP4B1 DDRGK1 DSC3 ECI1 ESPL1 LRRC20 MARS2 MSTO1 NEMF NTAQ1 PPWD1 QTGAL RNF168 RPAP1 SDF2L1 SHPRH ZC3H18

Column: EMS181817-supplement-Supplemenatry_tables.pdf-481-VARS2
Genes (27): ASH2L CATSPERZ CEACAM21 DUS4L ERCC2 GADD45G GPD1L GZMB HYKK KRIT1 LRPAP1 MICU2 MVB12A NFE2 NPEPL1 ORC4 P2RY8 PLTP PRMT6 PRR3 TDRKH TIFA TIMM10B TSLIG2 TXNDC16 UNC45A ZPR1

Column: EMS181817-supplement-Supplemenatry_tables.pdf-482-PROCR
Genes (31): ACTR1B ARID5B ATP5MGL BCDIN3D BRMS1L COG8 CTNNBIP1 CYREN E2F7 EHF FBXO16 FKBPL FRAT2 GALNT14 HHEX IPO11 LRRC74A LUC7L PASK PHTF2 PLCH1 REG1A RNF138 SHLD1 SLC25A22 SPRYD4 SWSAP1 THAP7 THTPA UBE3D VGF

Column: EMS181817-supplement-Supplemenatry_tables.pdf-483-EDEM2
Genes (28): ADCK1 CERKL CISH CWF19L1 DCAF7 DDX51 GMPR GORASP2 HOGA1 HSD17B6 INTS4 KTI12 LACTB2 LRTOMT NNT PDSS2 PHOSPHO2 PRPF40B RMND1 RWDD2B SAXO5 SH3BGRL SLC2A4RG SNAPC1 SUGP1 TRIM32 TTF1 ZNF620

Column: EMS181817-supplement-Supplemenatry_tables.pdf-484-UBFD1
Genes (27): ARSL BLOC1S2 CHRAC1 COPG2 CRABP1 DPM3 ENDOG ERP27 HROB HSPA4L ICMT METTL18 MSI1 NIPA2 NMI OGFOD1 PRELID3A RGN SENP8 SNRNP200 THAP5 THUMPD1 TMEM242 TRMT5 TSTD1 WDFY4 ZMPSTE24

Column: EMS181817-supplement-Supplemenatry_tables.pdf-485-ADH6
Genes (31): ADAMTS15 ATP2C2 CC2D2A CCR10 CHCHD5 COX15 DDX20 DHRS13 DNAJC15 ELAPOR1 ELN EMC10 GIMAP4 GPRIN3 HNRNPCL1 LIMK2 LIPT1 LRIG3 LTF MAD2L1BP MORC4 NFYC NKAP RBP2 SEC22C SERGEF SLC35A4 SLC35F2 SPATC1L THNSL1 TXNDC5

Column: EMS181817-supplement-Supplemenatry_tables.pdf-486-MPP6
Genes (24): ACIN1 ACTN1 ARL1 BAG6 C2orf15 C6orf136 CEP43 DROSHA DTD2 DUSP11 ELP2 HMGA1 NFXL1 RAC3 RAP1GDS1 SETMAR SRP68 TIAL1 TMSB4Y UBL5 WARS2 ZFR ZNF253 ZNHIT1

Column: EMS181817-supplement-Supplemenatry_tables.pdf-487-DAD1
Genes (29): AMMECR1 ARFIP2 CALR CBX2 COX7A2 CYB561 DMAP1 EMC3 FADS2 GNPDA2 GPHN GSTM4 H2AC20 LETM1 LRRC26 M6PR MRFAP1L1 NEK3 ODAM OTX1 PUS3 SAMD5 SAXO6 SCP2 SLC35B4 SPAG16 TSPAN7 ZNF32 ZSCAN16

Column: EMS181817-supplement-Supplemenatry_tables.pdf-488-ABCC4
Genes (26): COX19 DAXX DNAH14 ERGIC2 FAAH GABRA4 GPATCH11 GRB2 IQCB1 MDH1B MLKL MOK MPI NDUFA3 NMT1 R3HCC1 RAB5C SCRN3 SLC7A6OS THAP4 TMEM128 TMEM192 WDR73 WIPI2 ZNF775 ZNHIT2

Column: EMS181817-supplement-Supplemenatry_tables.pdf-489-RP11_77P6_2
Genes (30): BPHL C17orf58 C3orf70 C5orf34 CAMK1 CCDC51 CSKMT CYP2W1 DFFB GMPR2 HM13 KCTD6 LRRC58 MCEE MPDU1 MTRF1 OTUB1 PFN1 POGLUT1 PXYLP1 RPP21 SMG9 SNAPC5 STARD3NL TRA2A UGT8 VMA21 WDR41 XPA YY1

Column: EMS181817-supplement-Supplemenatry_tables.pdf-490-RP11_81H14
Genes (31): CAGE1 CCDC150 CFAP91 CUL4A DECR2 DNAJC30 DPF1 DXO ERGIC3 IFTAP IRF3 KCTD3 KIFBP MTFR1 NF2 PGS1 PPP6C REG3A RHBDD3 RNLS RUFY1 SAYSD1 SMIM3 STK26 TTC32 WDR90 ZNF627 ZNF670 ZNF691 ZNF770 ZSCAN12

Column: EMS181817-supplement-Supplemenatry_tables.pdf-491-UPF2
Genes (30): ABI2 AMBP COLGALT1 DHX33 DHX36 DNM1L FDPS FREM1 GUF1 HEATR3 KCTD16 MCUR1 NHLRC2 NOAZFP NSDHL OXGR1 PODXL2 PPIL4 PTS RNF34 SCO2 SLC12A8 SORBS3 SPINK2 SPRY1 SRA1 STK33 TEX261 TRMT2A URI1

Column: EMS181817-supplement-Supplemenatry_tables.pdf-492-USP3_AS1
Genes (27): AMZ2 CABIN1 CEL CEP152 COMMD3 COX18 CROT GALNT18 ID3 INTS11 KDM8 LAMB1 MEAF6 MMACHC MPV17 NVL OTC RIBC2 SAMHD1 SLC25A38 SPMIP6 STK16 TBXAS1 TIPE1 ZNF622 ZNF738 ZP2

Column: EMS181817-supplement-Supplemenatry_tables.pdf-493-NRGN
Genes (24): CHURC1 DBT ELP3 EMC6 EVI2A FAM229B GATD1 GIPC2 GPR143 GSTT2B IFT57 MAGEA11 MOCS3 NAT14 NUP160 PIF1 RHOT2 RNF214 SEC23B SLC1A4 SLC35B1 TTC23 YARS1 ZNF724

Column: EMS181817-supplement-Supplemenatry_tables.pdf-494-GPR150
Genes (29): B4GALT7 BLOC1S4 BRME1 C2 CPNE6 CRYM EEA1 ERI1 GOPC KRI1 MEX3A MPHOSPH9 MTERF1 PACC1 PAIP1 PIGL POLR1A PROB1 PTCD1 RHOA RPRD1A SCRN2 SELENBP1 SLC25A14 SLC2A8 SRSF8 TEX10 ZKSCAN4 ZNF714

Column: EMS181817-supplement-Supplemenatry_tables.pdf-495-C11orf1
Genes (28): ABCD3 ACO1 CYTL1 E2F3 ERCC4 ETF1 GFM2 GNL3L ISCA1 LCMT1 LSM1 MMS19 MRGBP PATZ1 POT1 PREP PRPF8 RAD51D RSAD1 SCFD2 SERPINA6 SETD6 SHQ1 SLC25A26 SOX2 SRSF4 TMTC4 ZMAT2

Column: EMS181817-supplement-Supplemenatry_tables.pdf-496-RAD54B
Genes (29): AFG2B B4GALT3 BCL2L10 CCDC163 CEP63 CNTNAP2 DDX11 DHX30 EFCC1 FAM120C FASTKD3 FASTKD5 GSTP1 GSTZ1 GTF3C3 GTPBP6 HMGA2 ICE2 IFT81 LEF1 METTL2B MYL5 NEK4 PALD1 RARS2 RSRC2 SNRNP35 TMEM138 USE1

Column: EMS181817-supplement-Supplemenatry_tables.pdf-497-TIMM22
Genes (28): ASNSD1 C12orf43 C8orf76 CDC27 CMBL CMTM2 CPNE7 DDX19A GARIN5A HAUS2 IMMP2L LIG3 LRP3 LRRC61 MAT1A MDN1 PRDM5 SFT2D1 SLC68A1 STUB1 TTC13 USP21 VPS26A WDR83OS ZBED8 ZNF48 ZNF93 ZSCAN5A

Column: EMS181817-supplement-Supplemenatry_tables.pdf-498-NIPSNAP3A
Genes (30): CCDC138 CEP41 CIBAR1 CPSF2 E2F2 FASTK GPHRA GPI H1-5 HYPK KRTCAP2 MTRF1L NUCB2 NUDT22 NUP62 PRAC1 PSMB9 RASD1 RPAP2 RSU1 SDR39U1 SPNS1 STRADB TAF8 TCF3 TMX4 TPM2 VMA22 XPO5 XRCC4

Column: EMS181817-supplement-Supplemenatry_tables.pdf-499-DEPTOR
Genes (26): AAR2 ABCB8 ABHD14A ACAD8 ARL13B ATPAF2 C2orf76 CFAP92 GMCL1 IP6K2 LGR5 MORF4L2 PIP4P2 RCC2 RPAIN RUMY3 SART1 SMARCAD1 SMS SMTNL2 SNRNP48 TMEM216 TTC12 TUBD1 UBXN8 ZNF174

Column: EMS181817-supplement-Supplemenatry_tables.pdf-500-SDHAF2
Genes (30): ANAPC4 APOLD1 C12orf57 CALML3 COG2 CUTC DNAJB11 HAAO HLTF IL27RA IRAK1BP1 KIAA1586 LARP1 MCUB MKS1 MTA2 MTNAP1 NUDT19 SCML2 SCOC SREK1 ST7L SUPT20H TOMM70 TUBGCP2 TXNL4B UTP15 ZBED11 ZNF599 ZNF74

Column: EMS181817-supplement-Supplemenatry_tables.pdf-501-TNPO2
Genes (30): ALDH3A1 ASGR2 ASXL1 C20orf96 CASP1 CHTF8 EMC2 EPRS1 FAHD1 FOXA2 HOXA3 KICS2 LARS2 NARF NME7 NRDC ORC2 PAK6 PEX5 PHYHIPL PPP2R2C PPP4C RNFT2 SATB2 SMIM8 STOX1 SYNE4 TEDC1 TMED2 ZNF789

Column: EMS181817-supplement-Supplemenatry_tables.pdf-502-RP3_522D1
Genes (32): ALG14 ARL9 BORCS8 BRK1 CEP295 CLPTM1L DCK DHX57 DTNBP1 ENTREP3 EVA1A FKBP10 GEMIN5 GLYATL1 IGF2 MAP7 MKRN2 MLLT10 MTBP NACA2 POLD3 QNG1 RBM10 RRP36 SMU1 SYNPR TACR2 TMEM231 TXNRD3 ZNF207 ZNF239 ZNF496

Column: EMS181817-supplement-Supplemenatry_tables.pdf-503-MTHFD1L
Genes (28): ATAD3B BCAP31 BSG C12orf60 C14orf119 CIRSR DUS2 ELOF1 FAM185A FTSJ3 GKAP1 HIRA MPC1 NAA16 NMNAT3 PAQR4 POLR3E POU2F1 SART3 SFXN1 SSX2IP TAF11 THAP11 TOPBP1 UNC119B UROD YIF1A ZSCAN2

Column: EMS181817-supplement-Supplemenatry_tables.pdf-504-MAPKAPK5
Genes (27): ALDH3A2 ARPC3 BBS7 BNIP1 CA8 CNOT9 CRTAP FTCDNL1 GLB1L2 GSPT2 LRRC34 MTAP NEDD1 PANK2 PI4K2B PMS2 PPARGC1B RIOX1 RLN2 SLC25A33 SLC39A7 TASP1 TONSL TP53RK TRIM2 UBE2G2 ZNF92

Column: EMS181817-supplement-Supplemenatry_tables.pdf-505-DOK1
Genes (31): AGBL5 ANAPC1 CASP8AP2 CISD2 DCTN2 DEF8 DHRS7B DNASE2 ERLIN1 FDFT1 IGFBP4 KNTC1 MTFP1 NEIL3 NFIA PHYH POLR1B PPP2CA RCHY1 RINT1 RMDN2 RMI1 RXRB SLTM STRBP TAGLN2 THEM4 TST TTLL12 TUBGCP4 XPO1

Column: EMS181817-supplement-Supplemenatry_tables.pdf-506-CCDC112
Genes (30): AK3 ALDH1A1 CCDC18 CCDC43 CHTOP CMTM8 COX16 CSPP1 EAPP EIF4E2 ELOVL6 FCF1 GSTM3 HDIP1 IARS1 MID1IP1 MTPAP NGDN NUP43 PIGK PLAA PRAC2 PTGFRN RAB15 SLC18B1 SNX1 STEAP3 UBL4A UMODL1 ZNF273

Column: EMS181817-supplement-Supplemenatry_tables.pdf-507-THAP10
Genes (29): ABHD10 ATF7IP2 CDC25B CNTLN COX20 DEGS2 DUS1L EIF4G1 ELP5 ENOX2 FADS1 HDGF ID2 IFT38 KPNA3 MOB4 MON1A OGG1 PAIP2B PITX2 PTGR1 RNH1 SINHCAF SON TADA2A TMEM160 TSEN54 UCP2 ZDHHC16

Column: EMS181817-supplement-Supplemenatry_tables.pdf-508-ING5
Genes (29): ANKRD26 CBR3 CENPQ CPNE3 DRC8 FAM86B1 FANCL FAR2 GABPB1 GTF3C5 IFT74 INTS12 INTS7 IRF8 KPTN MSRB1 MTREX NSRP1 PAH PEPD PLP2 PRDX5 PSMA2 SRSF6 TMEM69 UBAC2 UNC50 ZNF302 ZNG1A

Column: EMS181817-supplement-Supplemenatry_tables.pdf-509-AC091729_9
Genes (31): BRIP1 C21orf58 CAMTA1 CKMT1A CKMT1B CNIH1 CNTRL COIL DCAF11 DOCK11 FAIM2 GEMIN8 GSTA4 HDHD2 IGFBP2 KEAP1 KYAT3 LARGE2 QPRT RNF20 SCML4 SMTN STT3A TADA3 TBC1D4 TESMIN TIGD1 TPP2 UCKL1 VMA12 WASHC3

Column: EMS181817-supplement-Supplemenatry_tables.pdf-510-BRD8
Genes (32): ABT1 ACTR6 AGT AGTRAP ANAPC10 BOLA1 CCNF GJB1 HSPB6 KBTBD6 MED27 MTERF2 NUDT3 PFAS PGM2 PIDD1 PLPP2 PNPLA4 POLR3B PPP1R14B PRPF3 PTBP1 PTCD2 RASL11A STK25 TGFBI TRAPPC3 TRPM2 TUBGCP3 UBR7 ZC3HC1 ZNF296

Column: EMS181817-supplement-Supplemenatry_tables.pdf-511-AAGAB
Genes (32): ARL17A ARL6IP6 COQ6 DRAP1 EIF3B ELP4 EPHX2 ERCC8 FAAP24 FAP GET1 GLRX2 GTPBP3 HNRNPLL HSD17B7 IER3IP1 IMPA2 KLHDC4 NME6 NUP188 PRKAR1B SBSPON SPINDOC SRP19 THOC5 TMEM147 TP53 TRIM59 UQCC6 WNK2 ZCCHC17 ZFAND1

Column: EMS181817-supplement-Supplemenatry_tables.pdf-512-OGFOD3
Genes (32): ADAT2 APEX2 ARMC2 ATF6B CCNE2 CFAP97 CHMP4A COMMD5 DERA DMC1 DZIP3 ERG28 FGGY GNPAT GPX1 HOXA11 HSPH1 KLHL12 MASTL METAP1D MPP1 MT1G MTO1 OAZ2 RNF113A RRP7A SLC19A1 SMYD3 SUMF2 TAF5 TTC8 TYW1

Column: EMS181817-supplement-Supplemenatry_tables.pdf-513-NCAPH2
Genes (31): ACADSB ANKRD46 ASMTL C8orf33 CNOT7 COASY CSK DHPS HCFC1 KDELR1 KIF21A LSM10 LSM14A LZTFL1 NDRG3 NOM1 NOSIP NSMCE2 NUP155 PCGF6 POLE4 PPOX PREB PRPF6 QTRT2 SMAGP TFDP2 TICRR TPD52L1 TSLIG1 WDR36

Column: EMS181817-supplement-Supplemenatry_tables.pdf-514-MED24
Genes (28): ACSL6 ARPC4 BABAM2 CCDC47 CDK5 DNAAF2 DNAJC11 FAM81A GALM GNB1L H3C8 HSBP1 HSF2 INTS14 PDK3 PIGW POC5 RBMXL1 SPATA33 STIL SWI5 TMEM209 TMX1 UBAP2L UTP20 YJU2 ZNF232 ZNF572

Column: EMS181817-supplement-Supplemenatry_tables.pdf-515-UQCR11
Genes (29): ACAA2 ACACA ACADM AGPS C9orf40 COPS7A EIF2AK4 FBXO9 GLS2 GPALPP1 ME2 NSUN2 NUBP1 NUDT8 PEF1 PHAX PIGT POGLUT2 RSBN1L SGTA TBCE TCEAL1 THOC1 TRAPPC4 TRIM65 TRUB1 TXNDC17 USP10 ZDHHC4

Column: EMS181817-supplement-Supplemenatry_tables.pdf-516-CDC23
Genes (30): ATG4C CBR4 CDK5RAP2 CSTF1 DNAJA1 EIF2AK1 GAS6 GSDMD GTPBP8 HTATIP2 KIAA1143 MANBAL MCCC1 MTA1 NAF1 PGAM1 PLCB2 PRP4K RAD23B SDHAF1 SND1 SSU72 TARBP2 THUMPD2 TINAG TRAPPC6A VCF1 XYLB YWHAH ZW10

Column: EMS181817-supplement-Supplemenatry_tables.pdf-517-UBE2D2
Genes (30): AFG3L2 AP3M2 BIVM C1orf53 CCNG1 CDKN2C COPS7B DYNC2LI1 FAAP20 GPD1 HNRNPH2 HSD17B12 INIP LARS1 METTL23 MIF MLH1 NUP133 NUP88 OSGEPL1 POP1 PTRH1 PUSL1 RAB4A SURF2 TKFC TMEM52 TTC38 TTI1 ZNHIT6

Column: EMS181817-supplement-Supplemenatry_tables.pdf-518-C1orf109
Genes (31): AGPAT5 ARL14EP COQ7 DGAT2 EIF2B2 FAHD2B FANCF GEMIN7 GEN1 HDGFL2 HEATR1 INO80E LYRM2 MANF METTL17 MPV17L NDUFAF3 PCBD2 PNP POLR3F PRPF38A RAB13 RAD50 RFC1 RPUSD1 TCTN1 TIMM29 TMEM38B TMT1B VAPB VPS72

Column: EMS181817-supplement-Supplemenatry_tables.pdf-519-CBWD2
Genes (29): AIFM3 AKR7A3 CBY1 CNOT10 CPVL CS CTNNAL1 DCPH1 EEFSEC EIF2A EME1 FKBP5 HCCS LY6E MAPRE1 MPHOSPH8 NOP2 PEX3 PLPBP PPIL3 PTOV1 SLC27A2 SMKR1 SPA17 TBL3 TRABD TXNRD2 UTP3 ZRANB2

Column: EMS181817-supplement-Supplemenatry_tables.pdf-520-PDZD11
Genes (32): BCL11A BLM C22orf39 CAAP1 CFL1 CHPT1 DNA2 DNAH6 EIF6 FDXR FGFR4 FIGNL1 HAUS8 HMG20B KATNA1 KHSRP L2HGDH MITD1 MRM3 MYBBP1A NDUFAF1 NDUFAF7 NPRL2 PHF6 PHPT1 RPN2 SF3A2 SLC25A17 SMOC2 STK32C TRIR VPS4A

Column: EMS181817-supplement-Supplemenatry_tables.pdf-521-EBAG9
Genes (32): ACTL8 ATOX1 BTF3L4 CCDC66 CLPB DCAF4 EIF1AY ENTR1 ERCC6L FBXO4 GLE1 GLMN IAH1 KAT8 LYPLAL1 MAK16 MAPKAPK5 MESD NOL12 PFDN5 PLEKHB1 PPP2R5D REX1BD STARD10 STMP1 TBC1D31 TCEAL8 TDP1 TIMM21 TPR TRMT1 UBL7

Column: EMS181817-supplement-Supplemenatry_tables.pdf-522-OSGEPL1_AS
Genes (31): BUD13 CDKN1B CIAO2B COMMD10 CPAP DIS3L EIF4B ELOC GAPDH GCAT GLA HIBADH HSD17B8 ISY1 MED4 MNAT1 NUP205 PPME1 PSMC6 PSME3 RPP25 SLC35G1 SLC39A3 SPATS2 TAF1A TMEM11 VPS25 WDR33 YAE1 ZC3H13 ZNF428

Column: EMS181817-supplement-Supplemenatry_tables.pdf-523-RPUSD2
Genes (30): ADA CEP83 CGREF1 CRNKL1 DDB1 DPEP1 DUSP23 FARS2 HOXA10 IL17RB NFIC NUP62CL PCBP2 PCNP PDCD11 PGAM5 RIIAD1 SBNO1 SLC25A32 SLF1 SNX27 TAF9B TMEM129 TSEN2 TTF2 TUBB4B UBTF VPS51 WDR54 XRCC3

Column: EMS181817-supplement-Supplemenatry_tables.pdf-524-CDK2
Genes (32): ANKRD39 APTX ARMC1 ASB9 ATP1A1 CDC25A COQ5 CORO1A DNAAF10 FLAD1 FUNDC1 GFM1 HAX1 HOXA7 HOXA9 MACROH2A2 MAP9 NDUFV2 PAAF1 PAIP2 PRCC PSME3IP1 RNF8 RPP38 SCAMP3 SCLY SLC30A5 SMARCA5 THOC2 TSR1 UQCC4 WDHD1

Column: EMS181817-supplement-Supplemenatry_tables.pdf-525-SUCLA2
Genes (30): ANXA7 ATF1 ATP1B3 CHDH CYB561A3 GOT1 GPSM2 HSP90B1 KIAA0586 LIN9 LRWD1 LSG1 MTLN MYO19 NARS1 PPAN PPFIA3 PXMP4 RAD18 RFXAP RNF157 SEH1L SEPTIN11 SMIM30 SMPD4 SNX2 SRFBP1 TBC1D30 XRCC1 XXYLT1

Column: EMS181817-supplement-Supplemenatry_tables.pdf-526-CASC5
Genes (30): ALDH4A1 CCNI2 CHD4 COMMD9 DDX10 EIF5AL1 ELAC2 GYG2 INTS8 MBD4 METTL9 MGMT MXD3 NDUFAF5 NUDT6 NUDT9 PDK2 PEMT PET117 PQBP1 RCCD1 RP9 SLC25A13 SNAPIN SUPV3L1 TBC1D7 TMEM39B TRIM27 USP14 ZNF593

Column: EMS181817-supplement-Supplemenatry_tables.pdf-527-COA7
Genes (31): ASPSCR1 BARD1 CDC16 CKMT2 CLDN2 CREB3L4 DDX24 EFCAB11 GNG4 HAUS6 HOOK1 HOXB9 IFT52 KLHL23 MAD2L2 MIF4GD MTG2 NEIL2 NENF NPHP1 ORC5 PDCD7 PFN2 PLA2G12A SKP1 SURF6 TOMM5 TRMT61B WDR70 ZNRD2 ZRANB3

Column: EMS181817-supplement-Supplemenatry_tables.pdf-528-RTN4IP1
Genes (32): ACD BCAS2 CCDC167 CEP70 CHAMP1 CHID1 CISD3 DNAAF5 EHMT2 FAM161A GANAB KIF18B LEO1 MAP7D2 MAPKAPK3 METTL8 MTFR2 NT5C PABPN1 POLQ PRKAR2A RDH14 RFXANK RNF126 RPAP3 SAPCD2 SCML1 SLC25A12 SPOP TSNAX TXNDC9 ZNF580

Column: EMS181817-supplement-Supplemenatry_tables.pdf-529-TARS2
Genes (31): ATP5MK BORCS7 C19orf53 CHD1L CKLF CUL1 DYRK4 EIF4EBP1 ENOSF1 EXTL2 FBXO5 FRA10AC1 HDAC8 JMJD8 LAMTOR1 MEN1 MTFMT NCBP1 NUDCD1 OGFOD2 PSMC4 PSMD9 RAD1 RMDN1 TMCO1 TMEM161A TRAIP TSPAN6 UBE2E1 UBE2J2 UTP23

Column: EMS181817-supplement-Supplemenatry_tables.pdf-530-CCNH
Genes (30): ABCB7 ALKBH4 API5 C17orf75 C4orf46 CAT CDX1 CHCHD10 CIT DCAKD DCTD DDX50 DDX52 EEF2 EIF2B4 EIF2S3 EIF5 ELAC1 FAM162A IPO9 LRPPRC MAGED1 MSL3 MTDH PABPC1 PEX7 RSL24D1 SSBP4 TELO2 TIPIN

Column: EMS181817-supplement-Supplemenatry_tables.pdf-531-NPRL3
Genes (28): BIN1 CAD CDC40 CHRNA5 COMTD1 EEF1AKMT2 EFTUD2 EIF3A FAM174C FANCD2 HAUS5 IPO4 L1TD1 MDC1 MESP1 METAP1 NDUFS1 NT5C3B NUDT2 PELP1 PLGRKT PLK4 RBFA SF3B4 TMEM18 TOMM7 TOP1 ZNF326

Column: EMS181817-supplement-Supplemenatry_tables.pdf-532-OXA1L
Genes (30): BORA C1GALT1C1 C1orf174 CAMKMT CMC2 DHODH DUSP12 E2F8 EMC4 FN3KRP HNRNPH1 KIF5B MMS22L NBN NDUFA7 PIGU PNKD POMP PRIM2 RCL1 RDM1 SLC25A19 SLC29A1 SUV39H1 SYPL1 TMEM230 TRMT61A TSLIG3B VCP ZNF771

Column: EMS181817-supplement-Supplemenatry_tables.pdf-533-DPH7
Genes (32): ALG6 ARHGAP11B CCNE1 COPS8 DOHH DONSON DPH6 DUSP2 EIF2S2 ERI2 EXOSC1 FAHD2A FASTKD2 G6PD GCFC2 GUSB IFITM3 IFT43 LRRC47 MARCKSL1 MCM8 MTHFS OTUD6B PGRMC1 POLA1 PTTG2 RLIG1 RPUSD4 SFXN2 TMEM205 TRIM28 YBX2

Column: EMS181817-supplement-Supplemenatry_tables.pdf-534-DPP3
Genes (31): ACP6 ACSS1 ARPC5L CDC7 CEP57 CEP78 EIPR1 GEMIN2 IFT22 INCENP MEA1 MECR MRM1 NDRG2 NELFE ORMDL1 PHGDH POLR1E PRPF4 QTRT1 RHNO1 SCLT1 SDHA SMYD5 SSR3 SUSD3 TEAD4 TRMT11 UFD1 UTP14A WRAP53

Column: EMS181817-supplement-Supplemenatry_tables.pdf-535-AADAT
Genes (32): ACAT2 ALG1 CEBPZOS CENPI CKAP2L CWC15 DGCR6L EEF2KMT EIF2B1 GRK6 HTRA2 KIF14 METTL13 MMADHC MOCS2 MTRFR NEK6 NFYB ORC3 PARP2 PDIA3 PITHD1 PNPO PRADC1 PSMC3IP RIF1 RTCB SARS2 SEC13 TRIT1 TSLIG3A WWOX

Column: EMS181817-supplement-Supplemenatry_tables.pdf-536-DNTTIP2
Genes (32): CEP20 CPNE1 CREG1 DFFA DRG2 FAF1 FAU GINS4 HBS1L HMCES KNOP1 LIAS LRRC45 MED21 NUDT16L1 PIGX PIN4 PNN POGLUT3 POLR1C PSMA1 PSMC1 PXMP2 PYCR3 RUMY4 SLC25A4 SLC25A6 TACO1 TOMM20 TRNT1 WBP11 WDR62

Column: EMS181817-supplement-Supplemenatry_tables.pdf-537-FIS1
Genes (32): ACTR3B AKT1S1 ARF1 ARF5 ATP23 C9orf152 CALM1 CDCA2 COMMD7 DHRS4L2 DMAC2 DPH5 DYNC1LI1 EIF2B5 IDH1 LTAP1 MAF1 MED28 PRKAG1 PRMT5 RIOK2 RWDD4 SLC25A15 SORD SPR TESC THEM6 TIPRL USP48 VPS35 WDR3 WRAP73

Column: EMS181817-supplement-Supplemenatry_tables.pdf-538-PLRG1
Genes (32): ACAD9 ANAPC13 ARL16 CENPO DNAJA3 DPM2 GRHPR HMOX2 KDM1A MACROD1 METTL21A MTHFD2L NCBP2 NDUFV3 NOC4L NUBPL NUP107 OXCT1 PDHX POLR2J PRR7 RRP1 RTF2 SAP18 SGO2 SPOUT1 TGDS THG1L TMEM183A TXNL1 UQCRHL ZBED3

Column: EMS181817-supplement-Supplemenatry_tables.pdf-539-PBDC1
Genes (31): ANLN BRAT1 CIAO1 EXO1 EXOSC4 FDX2 FOXRED1 GCA GCHFR GLT8D1 IK MVK NOA1 NT5DC1 NUP54 OSTC PGAP2 POLA2 RALY RNASEH1 RRP1B SCCPDH SMYD2 SNW1 STXBP6 TBCD TCEA1 TCF19 TMEM223 UTP6 VSNL1

Column: EMS181817-supplement-Supplemenatry_tables.pdf-540-TIMM9
Genes (32): ALDH16A1 ASRGL1 ATP6V0E2 ATRAID BRI3BP FAM204A FANCA FRG1 FUS H2AX HADHB HDDC3 KATNB1 KXD1 LRRC59 MCRS1 MGME1 MRE11 MYC NKRF NOB1 OCIAD1 ORC1 PSPC1 RBX1 SAP30 SDAD1 SLC12A2 SLC38A5 TAMM41 THOC6 TMEM177

Column: EMS181817-supplement-Supplemenatry_tables.pdf-541-FANCG
Genes (32): BAG2 CCDC137 CCDC28B CCNQ CFAP36 CHORDC1 CSTF2 EIF4E ETV4 FAM216A GAL GRWD1 GTF2F2 KIF18A MCAT MCMBP MYL6B NDC80 PM20D2 PTPRO RECQL4 RFT1 RIOX2 RPGRIP1L SMC6 TGS1 TMEM109 TMEM186 TXLNG UBAC1 UBE2I YARS2

Column: EMS181817-supplement-Supplemenatry_tables.pdf-542-C1orf112
Genes (30): ABCF1 EARS2 FAIM FUBP1 GLOD4 IFT56 LAPTM4B METTL3 MGST2 MIS18BP1 MPHOSPH6 MSH2 NXT1 PPIE PPP2R1A PPP5C RGMB SLC35B2 SLC5A6 TAF6 TEX264 TMEM9 TMEM98 TOP1MT TRAPPC1 TRMU TTC27 UQCC1 VIL1 ZNF695

Column: EMS181817-supplement-Supplemenatry_tables.pdf-543-IDH3G
Genes (31): APPL1 BRCC3 BUB1B CHAF1B COX7A2L CTNNBL1 CTU2 DDIAS DTWD1 EED EPHB2 FAH FUNDC2 GNPNAT1 GON7 INTS10 ISCU JAGN1 KIF20A LARP7 MCRIP2 PGD POLR3H R3HDM1 RPP25L SESN1 SPCS2 SPG21 TMEM243 TYSND1 WDR76

Column: EMS181817-supplement-Supplemenatry_tables.pdf-544-RNF187
Genes (30): AURKAIP1 CCNB1IP1 CNPY3 COPZ1 COX6B1 DLAT DUS3L EMC8 EMP2 HSPA4 KIF11 LTA4H MCCC2 MCTS1 MTARC1 NOX1 NQO1 NSD2 POLD1 PUS7 RAD54L REEP4 RGS16 RXYLT1 SHCBP1 SUCLG2 TSEN34 UFC1 WDR75 ZCRB1

Column: EMS181817-supplement-Supplemenatry_tables.pdf-545-ODF2
Genes (32): C15orf61 CDCA4 CDX2 CKAP5 COA5 DHX29 DTL EXOSC9 IQGAP3 METTL1 MTIF2 NAT10 NFU1 NOL8 NTHL1 PMS1 POLR1D PRKRA PWP1 RBM42 RPF1 RUBCNL SAFB SCO1 SLC43A1 SUV39H2 TBCB TTC1 TYW3 USP13 YIF1B ZNF22

Column: EMS181817-supplement-Supplemenatry_tables.pdf-546-RNF26
Genes (32): ARHGEF39 ARRB2 BYSL CHCHD7 CINP COX6A1 DDX27 DPAGT1 EMD GATB GFUS GTF3C6 HADHA LAP3 LYSMD2 MRM2 MYB NOP14 NRM NSMCE4A PABPC4 PGP PMVK PPAT PRELID1 RANGRF RNASEH2C TAF9 TMEM14C TRMT6 UBA2 UBE2E3

Column: EMS181817-supplement-Supplemenatry_tables.pdf-547-ITGB1BP1
Genes (32): ACYP1 AP1M2 ATAD5 BCAT2 BUD31 C1orf35 CCDC85B ETFA FKBP11 GPN1 GSTO2 NACA NDUFA13 NDUFA6 NDUFS4 PTRHD1 PUS1 RAD51 SFPQ SHMT2 SKA1 SLC39A8 SMARCA4 SMC3 SNUPN TIMM44 TMEM126A TTK TUBA1C TUBA4A UBE2S USP5

Column: EMS181817-supplement-Supplemenatry_tables.pdf-548-TMEM70
Genes (32): ANAPC7 APOO CDC25C CDK5RAP1 CEBPZ CHCHD4 CHTF18 DHX15 DPCD ECI2 EIF3D EPHB3 GINS3 GPS1 HIRIP3 KIF15 KIF2C LYPLA1 MED30 NOC3L PPP1R7 PSMD12 PSME1 RACK1 RNF5 SSNA1 SUMO2 TCERG1 THUMPD3 TMEM237 TRABD2A TSN

Column: EMS181817-supplement-Supplemenatry_tables.pdf-549-PIR
Genes (32): APMAP ARL5A CHAC2 COMT COPS4 DCPS EBP EIF3E EIF3L EMG1 ESCO2 FAM111B FANCB GCDH GOLIM4 HDAC3 ISOC1 NAA50 NIF3L1 NSL1 NUP85 PNPT1 PPA1 PSRC1 RHOBTB3 SF3B3 SUMO3 TEFM TEX30 UCK2 ZC3H8 ZNF367

Column: EMS181817-supplement-Supplemenatry_tables.pdf-550-QRSL1
Genes (31): AASDHPPT ASPM AUNIP CZIB DDC DDX49 DNPEP FIP1L1 GPAA1 GYG1 HNRNPUL1 JTB KHK METTL2A MIPEP MORN2 MSH6 MTX2 MYG1 NUP210 PPP1R1B RSRC1 RTF1 SRRM1 TIMM17A TPI1 TSR2 UBA5 UBA52 UBE2L3 USP39

Column: EMS181817-supplement-Supplemenatry_tables.pdf-551-NCAPD3
Genes (32): AKIP1 ATP5F1E BRCA2 CDCA8 CPSF4 CUEDC2 DHX9 DIMT1 EIF2D EIF3H ELP6 HJURP IVD MRRF NMRAL1 NOL10 PFDN2 PINX1 POLE2 PPP1CA PRMT3 PTRH2 RAD23A RPA1 RPE RWDD1 SLC37A4 SMIM20 SPAG5 TIMMDC1 TMEM258 UTP11

Column: EMS181817-supplement-Supplemenatry_tables.pdf-552-CWC27
Genes (31): ALKBH2 AP1S1 ARL3 BRMS1 CARS2 CCDC25 CLTA COX5B CRIPTO CRLS1 EIF3J FBXW9 HES1 HSDL2 KIF20B LYRM7 MLF2 MTX1 NAP1L4 NCAPD2 NCAPH OARD1 ODC1 OTULINL PARVB POLR2C PPHLN1 STX10 TM7SF3 U2AF2 WDR4

Column: EMS181817-supplement-Supplemenatry_tables.pdf-553-REXO4
Genes (31): ASF1A ATP5MC2 AURKA BRD7 CCNC DDX55 DNAJA2 ERAL1 EXOSC2 F12 GHITM GINS1 GTF2H3 KIF23 KRR1 NANS NDUFAF6 NOC2L NT5DC2 NUP35 PIGF POP4 PRPF38B QDPR RABGGTB SMARCD2 TIMM17B TPGS2 UMPS VDAC1 YEATS4

Column: EMS181817-supplement-Supplemenatry_tables.pdf-554-ESF1
Genes (31): ABCF2 ALG8 ARV1 BRCA1 CDC45 CETN3 CLN6 COQ4 DYNLT2B HPDL KIFC1 LRR1 MCM10 NFS1 NUFIP1 NUP42 OSGEP PDCD2L PKMYT1 POLR3G RAD21 RBM8A SASS6 SF3B6 SLC27A5 SS18L2 ST13 UQCC3 UQCC5 WDR5 XTBD1

Column: EMS181817-supplement-Supplemenatry_tables.pdf-555-PMPCB
Genes (31): APIP CAPRIN1 CDC26 CDK1 CIP2A COQ8A DARS1 DEPDC1 DYNC2I2 EIF4A3 FBXO22 GART HENMT1 HNRNPA0 IMPDH1 KIF4A KNSTRN LLPH MAP3K20 MRS2 NDC1 NDUFB4 PDRG1 PPT1 TATDN1 TFB1M TXNL4A UBE2V2 URM1 UXT YWHAB

Column: EMS181817-supplement-Supplemenatry_tables.pdf-556-MYEOV2
Genes (30): ACOT7 ALYREF ARHGAP11A BCLAF1 BUB1 CENPP CHAF1A DARS2 DDT DIAPH3 DSN1 ECT2 HACL1 HGH1 IARS2 LMNB2 MPV17L2 NDUFA1 NDUFB5 PDIA6 PMPCA PTPMT1 RPP30 SSR2 SUGT1 TACC3 TCEAL4 TIMELESS UBXN4 WDR12

Column: EMS181817-supplement-Supplemenatry_tables.pdf-557-E2F1
Genes (32): ARMC6 BCL2L12 CCAR1 CCDC59 CLSPN CMC1 CNN3 DDOST DDX21 DECR1 E2F4 FKBP4 GMDS GNL2 HTATSF1 IMP3 LAMTOR2 MELK MRPL58 NAA15 NEK2 NUP93 PFDN4 PIH1D1 PYCR2 RBM25 SUMO1 TEDC2 UCHL5 VCF2 WDR18 WDR43

Column: EMS181817-supplement-Supplemenatry_tables.pdf-558-N6AMT2
Genes (32): AAMP ADRM1 BAZ1B CDC5L CENPA CENPV CPSF6 DNAJC7 EMC9 ENO1 G3BP1 GTPBP4 H4C3 INTS13 MAPK13 NAXE NCAPG NUDT21 PHF14 PRR11 PSMC3 PSMD1 RACGAP1 RCC1L RNPS1 RPF2 SACK1D SEC11A SLC25A11 STARD7 THRAP3 TRA2B

Column: EMS181817-supplement-Supplemenatry_tables.pdf-559-TMEM126B
Genes (29): ABHD14B ALDH2 ALG5 BABAM1 CNPY2 CSTF3 DLGAP5 ECHDC1 EIF2B3 ETFB GTF2A2 GTSE1 HARS1 NIP7 PFKM PRTFDC1 PSMD7 PUM3 RBM28 SMARCE1 SNX17 SPC24 SPDL1 SRP14 UHRF1 UPF3A UQCRQ USP1 WDR46

Column: EMS181817-supplement-Supplemenatry_tables.pdf-560-MZT2B
Genes (32): AATF BAX BCL7C CENPM COA3 CPSF3 DEPDC1B DRG1 ECH1 FASTKD4 FSAF1 GLRX5 GPN3 HELLS HMGN5 HMMR ILKAP MNS1 MTERF3 NARS2 NCAPG2 NR2C2AP PCCB PDCL3 PMF1 POLR2D PSMD8 PSMG4 SF3B2 SRPRB SUPT16H ZNHIT3

Column: EMS181817-supplement-Supplemenatry_tables.pdf-561-DTD1
Genes (31): AKR7A2 ALG3 APEH AURKB B9D1 CDC6 CDCA3 CETN2 COQ2 COQ3 DBF4 DCTN3 DLD EEF1B2 EIF3F GALK1 GPX2 LAMTOR4 MTCH1 MYBL2 NDUFA12 PIMREG PLK1 PPIF PRC1 PRIM1 PSME2 RIOK1 TFAP4 XRCC2 YDJC
